Paper: PMC10323301
Source: Rummagene, which extracts columns of genes from supplementary tables. Genes are given as human symbols even where the study used another organism, and not in the table's order.

Column: jgo-34-e50.pdf-0-Gene
Genes (10): CTNNB1, GNAS, KIT, KRAS, MET, MYC, PIK3CA, PTEN, RB1, TP53
